Paper: PMC12254972
Gene lists read by software from the paper's tables and supplementary files (Rummagene). Names were converted to human gene symbols, whatever the organism studied; row order is not kept.

Column: 12929_2025_1163_MOESM1_ESM.pdf-4-Target
Genes (7): ACTG2, ANGPTL4, HMBS, LIX1, PDK4, PPARD, YWHAZ
